Paper: PMC3516557
Source: Rummagene, which extracts columns of genes from supplementary tables. Genes are given as human symbols even where the study used another organism, and not in the table's order.

Column: pgen.1003071.s013.xls-Omim_overlapp_data-Gene_Symbol
Caption: gave a maximum of 6% overlapping genes and a minimum of 0% (Table 1; **Table S8**)  Overlap of pain systems map with pain OMIM and microarray data. A comparison of genes in the global network map of thermal nociception with genes with a pain annotation in the OMIM database (http://www.ncbi.nlm.nih.gov/omim) and previous rat microarray expression profiling data generated from pain studies [28] showed the global network map of thermal nociception is enriched for genes implicated in mammalian pain. Included are the Drosophila gene CGID, mammalian gene symbol, the genes status as a direct hit (pain) or predicted binding partner (BP), and if this gene was identified as significantly regulated in the dorsal horn (DH) or dorsal root ganglia (DRG) following experimentally induced chronic pain. Genes with a pain annotation in the OMIM database are also identified.(XLS)  Click here for additional data file
Genes (92): ACTC1, AK1, AKT1, ARPC2, ASIC1, ASIC2, BCL11A, BIN1, CACNA2D3, CACNA2D4, CALM1, CAMK2A, CAMK2G, CAPNS1, CCN6, CCND1, CD36, CDK2, CNR1, CNR2, COMP, CREBBP, CTSB, DLD, DLG4, DYNC1H1, EEF1A1, EP300, EPS8, FBN1, FBN2, FGFR2, FGFR3, FGR, FOXP1, FOXP3, GAD1, GAD2, GALR1, GALR2, GALR3, GFRA1, GLA, HADHB, HSP90AA1, HSPB1, IGF2R, IGFBP1, IGFBP2, IGFBP3, KCNIP3, KCNQ2, KPNA7, LPAR1, LPL, MYH11, MYH6, MYH7, MYO5A, NAGA, NAP1L4, NFKB1, NFKB2, NOTCH1, NOTCH4, NPR2, OPRD1, OPRK1, OPRM1, PAH, PBX2, PLXNA2, PPA1, PRKG2, PSMB8, REL, RELA, SCNN1A, SCNN1B, SCNN1G, SGK1, SLC17A1, SPAST, SRC, TBXAS1, TH, THBS2, TRPA1, TRPV1, TRPV2, TRPV4, TXNRD2
